Paper: PMC7856178
Gene lists read by software from the paper's tables and supplementary files (Rummagene). Names were converted to human gene symbols, whatever the organism studied; row order is not kept.

Column: v1.xml-Table_1-Protein
Genes (11): CYP1A2, CYP2A6, CYP2B6, CYP2C18, CYP2C19, CYP2C8, CYP2C9, CYP2D6, CYP2E1, CYP3A4, CYP3A5
